Paper: PMC3360942
Gene lists read by software from the paper's tables and supplementary files (Rummagene). Names were converted to human gene symbols, whatever the organism studied; row order is not kept.

Column: v1.xml-TABLE_II-Gene
Genes (7): CRTAM FNDC3B GPHN GABRG3 PLCL1 NLGN1 GALNT18
